Gene lists read by software from the paper's tables and supplementary files (Rummagene). Names were converted to human gene symbols, whatever the organism studied; row order is not kept.

Genes (9): COL1A1, DDIT3, GAPDH, IL18, IL6, NLRP3, PLOD2, TIMP1, TXNIP
Column: fphar-14-1170243.nxml--Gene
Caption: GAPDH mRNA and calculated by the 2−ΔΔCT method. The primer sequences are listed in **Table 1**  Sequences of primersIL-6IL-8IL-18TGF-βCOL1A1PLOD2TIMP1CHOPTXNIPNLRP3GAPDH

Paper: PMC10067567
